Source: Rummagene, which extracts columns of genes from supplementary tables. Genes are given as human symbols even where the study used another organism, and not in the table's order.

Genes (627): MAP3K12, SGK3, ILK, FRK, TRIO, NME1, RIPK2, MAP2K3, SMG1, MAP2K5, STKLD1, BRSK2, CDK8, NEK11, PIK3C2G, NEK5, MAP4K3, EPHA10, GK2, ROCK2, NRBP1, GUCY2D, PHKA2, CERK, PIK3CA, STK38L, TESK2, YES1, CDK3, PASK, GRK6, STK36, CAMK1, AK4, MAPK14, STK32C, STK3, GUK1, PTK2, TEK, FLT4, GRK2, PNCK, RPS6KA4, MASTL, PDK1, TSSK6, NTRK1, EPHA4, MAP3K15, PINK1, GRK1, CDK10, DDR2, PRP4K, CLK1, AURKB, WEE1, TLK2, GALK2, BUB1B, STK17B, WNK3, MYLK2, MAP4K1, PRKD1, PIK3R4, GRK7, PRKG1, SBK2, RPS6KA2, EPHB3, SCYL1, EPHB4, DCLK2, TAF1, GLYCTK, PLK4, MAP3K13, TNK1, EIF2AK4, PRKCE, JAK3, PIM1, EFNA1, MKNK1, STK35, PANK2, SPHK1, SNRK, CSNK1A1L, IGF1R, STK17A, RIOK1, AURKC, CDK4, LYN, PSKH1, PEAK1, PAK3, EPHB6, CDK19, MAP3K9, NMRK1, PAK2, IRAK3, XYLB, NRBP2, MAP4K2, NEK7, ACVR1, PAK1, EEF2K, EPHA8, POMK, AK8, CKMT1A, STK39, TRPM6, BTK, FGGY, MAPKAPK3, NLK, UCK2, PRPS1L1, FES, MAST4, CDK16, ROR2, WNK2, TLK1, MAP3K4, HIPK1, STRADA, CDK13, OXSR1, ACVR1C, ACVR1B, NAGK, UCK1, GK5, CLK3, PRKACB, PANK3, PIK3C2A, PKN1, MTOR, TNK2, IKBKB, ACVR2A, MATK, NADK2, CHEK2, CASK, DAPK3, CHEK1, MARK3, TYK2, SCYL2, SRPK1, PIP5K1A, MINK1, MAP3K6, RIOK3, TGFBR1, PAK6, KSR2, MAPK6, PBK, PAK4, MAPK3, PRKCB, HIPK3, PRKCH, MARK4, PCK2, MAP4K5, AK9, DMPK, ULK4, VRK1, ABL1, EPHB1, PLK5, MAP3K3, PHKA1, PRKRA, NME5, AK2, BCKDK, ABL2, VRK2, MAP3K5, CSF1R, CLK4, FLT3, NMRK2, LRRK1, GSK3A, NEK6, RPS6KL1, CDK20, MAST2, CAMK2D, ERBB4, PFKFB1, IRAK4, STK31, PRKG2, PRKX, PLK3, NPR1, LRRK2, NME3, CDKL1, DCK, AAK1, MARK2, MAPK4, MAP2K4, RIPK1, CSNK1G1, TAOK3, SRMS, PI4KB, BMP2K, COQ8A, RET, CAMKV, TRIB1, KDR, PGK2, ERBB3, SGK1, EGFR, NEK4, CAMK4, ERN2, CSNK1A1, HIPK2, CKMT2, MERTK, DAPK1, MAP2K6, NTRK2, CDK14, PFKFB2, GRK5, ARAF, IPMK, BRAF, PIP4K2A, SLK, CDK17, NEK1, PDK4, MAP2K7, SYK, PIP4K2C, GK3, AKT2, LATS2, ETNK1, SGK2, PFKM, PRKACG, GSK3B, NUAK1, TSSK2, TP53RK, BMPR2, EIF2AK3, IRAK2, BMPR1A, CAMK2A, ROS1, ADPGK, BRSK1, FGFR3, ULK1, AMHR2, DCLK3, MAPKAPK2, PIK3CG, DTYMK, EPHA6, ACVR2B, CAMK1D, CDK9, EIF2AK1, CSK, BUB1, PIK3CD, JAK2, PKN2, SRPK2, PAK5, RIPK3, MAP3K10, PRKAA1, WNK4, ADCK1, BLK, CAMK1G, PIK3R1, DGKA, HCK, LIMK1, PGK1, PKLR, MLKL, MAPK13, DYRK1A, PRKCZ, CAMK2B, STK38, LMTK3, FN3K, MAPK7, LMTK1, STRADB, NIM1K, CDK18, DYRK3, MARK1, RNASEL, IRAK1, SBK1, ULK3, OBSCN, MELK, SCYL3, STK33, PAN3, ANKK1, IP6K2, PKDCC, WEE2, CDK11A, PIK3C2B, PRKCD, CSNK1G2, CDC42BPA, STK4, MAPK15, MAP3K8, MYLK4, CSNK2A1, CSNK2A2, EPHB2, HKDC1, CAMK2G, RPS6KA5, STYK1, TSSK4, TTBK1, GAK, PDPK1, MYLK, FGFR1, AK1, SHPK, NEK10, PDXK, WNK1, CDK11B, MAP3K1, TTK, CMPK1, MAP2K2, COQ8B, IKBKE, CDC7, MAPKAPK5, ITK, FN3KRP, TPK1, PHKG1, PDIK1L, PRKCQ, NME6, ULK2, PI4KA, MKNK2, TK2, DYRK4, DYRK1B, PRKAG1, CKM, EPHA2, BMPR1B, SIK2, MAST1, EIF2AK2, MAP3K7, PANK4, FYN, TSSK1B, ADCK2, TNIK, PIM2, RPS6KA6, BMX, PTK7, PIKFYVE, CDC42BPB, PDGFRA, ALPK3, RPS6KB1, UCKL1, ALK, IP6K3, MAPK1, LATS1, ERN1, NEK2, DCLK1, CSNK1E, CAMKK1, TRIB3, RIOK2, RAF1, EPHA1, LCK, PRPS2, CAMKK2, MAP3K19, STK11, FCSK, TRIB2, PIK3CB, PRKAA2, TXK, FGFR4, HK2, RPS6KA1, MAPK12, PSKH2, CKB, FGFR2, RIPK4, DGUOK, PFKP, PIM3, ATR, NTRK3, LIMK2, TBK1, PDK2, JAK1, TGFBR2, PIK3C3, AK3, PRKD3, PRPS1, PIP5K1B, FGR, ETNK2, PKN3, TNNI3K, GUCY2F, KSR1, RPS6KC1, MAPK8, GRK3, MOK, ROR1, TTN, MAP3K11, PI4K2A, IDNK, PRKCG, SBK3, TESK1, CHKB, MUSK, STK10, HUNK, PIP5K1C, PRKCA, SPEG, MYLK3, CMPK2, TBCK, CDKL2, CHKA, ITPK1, MAP2K1, RSKR, ALPK1, ACVRL1, ITPKA, CDK7, CDK2, FLT1, STK32A, NPR2, CDK15, STK16, PRKD2, PTK6, DGKH, GCK, LTK, MAPK11, NEK9, ADK, CLK2, NEK3, CDKL4, FER, INSR, RPS6KA3, ALPK2, MAPK9, RYK, PKM, NADK, GK, DSTYK, TTBK2, PFKFB3, RBKS, MOS, CSNK1G3, CDKL5, CILK1, VRK3, NUAK2, CDC42BPG, SIK3, ATM, EPHA3, KALRN, ITPKB, CDK6, SRPK3, PCK1, CDK1, STK32B, GRK4, TAB1, MAP3K2, CSNK1D, PLK1, CSNK2A3, STK24, PDGFRB, AXL, AK6, INSRR, CIT, PLK2, UHMK1, CHUK, AKT3, MYO3A, MAPK10, MAST3, SRC, DYRK2, SIK1, STK40, MYO3B, PHKG2, DGKQ, GUCY2C, MAP3K14, MET, LMTK2, MAP4K4, PRKAB1, PXK, NRK, KHK, PSTK, ERBB2, MVK, CSNK2B, TAOK1, TAOK2, NEK8, PRKDC, ADCK5, ROCK1, STK26, DAPK2, PFKL, FASTK, TEC, IP6K1, PIP4K2B, EPHA5, AURKA, SPHK2, PANK1, NME4, PDK3, DDR1, CDK5, PKMYT1, TYRO3, HIPK4, TSSK3, PRKACA, RPS6KB2, IKBKG, ZAP70, STK25, EPHA7, HK1, PTK2B, PRKCI, MST1R, TK1, GALK1, AK5, KIT, MAK, NME1-NME2, CDKL3, HK3, ITPKC, CDK12, TEX14, TIE1, AKT1
Column: mmc6.xlsx-Mutation_Pvalue-Gene; mmc6.xlsx-Mutation_Scores-Gene
Caption: cancers, all of which have mutant-targeted inhibitors in clinic or in trial (Figure 6D; **Table S5**)  Table S5. Hot-Spot Mutation and CAN Analysis, Related to Figure 6D and STAR Methods

Genes (29): PAN3, PDIK1L, ADCK5, MAP3K21, RPS6KL1, POMK, SCYL3, PSKH2, PSTK, NRBP2, RPS6KC1, GK2, PSKH1, UCKL1, CDKL4, ETNK2, RSKR, ALPK3, PDPK1, GK3, SBK2, NEK10, STKLD1, CSNK1A1L, CSNK2A3, PRPS1L1, PANK4, NRK, ADCK1
Column: mmc6.xlsx-BreastCNA-Gene_Symbol; mmc6.xlsx-ProstateCNA-Gene_Symbol; mmc6.xlsx-ColonCNA-Gene_Symbol; mmc6.xlsx-Lung_SquamousCNA-Gene_Symbol; mmc6.xlsx-Head_and_NeckCNA-Gene_Symbol; and 2 more
Caption: cancers, all of which have mutant-targeted inhibitors in clinic or in trial (Figure 6D; **Table S5**)  Table S5. Hot-Spot Mutation and CAN Analysis, Related to Figure 6D and STAR Methods

Genes (623): NMRK2, CDK17, MAST3, WNK4, STK35, PIK3CA, DDR1, WNK1, GK, FLT4, PLK2, MAST2, GALK2, CSNK1G1, LATS1, RPS6KA3, LMTK3, MKNK1, MINK1, VRK2, NME5, NME4, LRRK2, EPHA2, PCK1, MET, CDK3, COQ8B, GSK3B, PINK1, CDK13, MAPK4, DAPK3, ATM, BRSK1, JAK3, PKN3, MUSK, CDKL2, PTK2B, LATS2, EGFR, AKT1, DGKQ, TAOK3, ACVR1, MAPK7, PRPS1L1, CSNK2A1, ETNK1, STKLD1, ILK, TBK1, ULK2, CDK11A, ABL1, MAPK3, IP6K2, TGFBR1, FCSK, MAP2K5, AK1, NTRK1, CDKL5, PIP5K1A, GRK1, PLK1, PRKD3, CSF1R, ARAF, DCLK1, PGK1, PFKL, RPS6KA5, PRKG1, ALPK3, DTYMK, KHK, RPS6KL1, RNASEL, STK33, MAP3K1, PXK, TRIB1, ITPKA, VRK1, STK39, PBK, ACVR1B, RPS6KA4, MYLK4, FGFR1, TRIO, MAP4K5, PIK3CG, TBCK, MAP3K2, MAP3K4, OBSCN, PRKACB, HIPK3, MYO3A, CDK12, PKLR, ERBB4, SLK, MKNK2, HIPK4, FLT1, CDKL1, STK32B, ADK, DYRK1A, PRKAA2, EPHB2, DCLK2, MAP3K12, POMK, AK8, TEX14, PTK6, PIK3C2A, TAB1, SRPK2, PRKRA, TYRO3, CAMKV, CDK14, MAP2K7, STK25, MAPKAPK3, TTK, ROS1, WEE1, PIP5K1B, CLK1, MAPK8, MAP3K5, JAK2, MAP3K9, MAP2K6, PRPS2, WNK2, PDK4, ALPK1, MAP3K8, RYK, CSNK2A2, IP6K3, PRKCH, FASTK, IKBKE, PRKDC, DMPK, CAMK2D, PIM3, BMPR1B, SYK, ROCK1, AURKC, SMG1, PFKFB1, PANK1, CDKL4, PIP5K1C, CDC42BPB, ABL2, MAP2K2, CIT, SNRK, ACVR1C, MAP3K10, NIM1K, MAP3K7, PAK6, ERN2, ROR1, ETNK2, TSSK4, CERK, MAP2K1, HK2, MTOR, EPHB1, AK3, MYLK3, AURKB, LCK, COQ8A, PAN3, NRK, BTK, PNCK, GUCY2C, PIM1, NADK, NADK2, PDGFRB, MAPKAPK5, RIOK1, CDK11B, EPHA5, ITPKB, PASK, PKMYT1, CDK5, PDK2, CSNK1A1, PAK3, MARK4, STRADA, SBK3, CSNK1A1L, PKDCC, WNK3, PIK3C3, STK17B, DYRK3, TK2, KIT, TSSK1B, CSNK1G2, CHKB, PFKM, MARK1, EPHA4, UCKL1, PAK1, PIK3R1, AAK1, ALK, GUK1, EPHB3, TP53RK, CSNK2B, STK32A, LMTK2, CSNK1E, NEK6, MAPK6, DSTYK, PAK2, NRBP2, CDK20, CLK4, KDR, PIK3CD, EPHA6, PRKCB, MERTK, PRKACA, VRK3, SGK3, RPS6KA6, CDK18, TNIK, CDC42BPA, NEK7, BMPR1A, PRKCA, EPHA1, PIP4K2A, SPEG, BUB1B, SRC, MOK, ERBB3, DAPK2, PIM2, MAPK12, FRK, MASTL, NUAK1, RAF1, CMPK1, PTK2, AK6, BMPR2, SHPK, PRPS1, CDC7, TSSK3, EIF2AK1, SGK1, CAMKK1, NEK5, TEC, PIK3CB, RSKR, PEAK1, PRKG2, CDC42BPG, CAMK2G, STK16, OXSR1, PFKP, PIKFYVE, MST1R, SBK1, SGK2, AKT3, DAPK1, NME1, LIMK2, TRPM6, GCK, MAP4K4, SCYL1, GK3, MAP3K15, TESK2, JAK1, CKMT1A, IP6K1, PRKAB1, FER, PFKFB3, STK24, LYN, CASK, AXL, NPR1, NTRK3, GRK2, ULK3, MAPK15, CAMK1D, IKBKG, FLT3, RPS6KB1, AURKA, STK36, PRKCQ, TLK2, EPHA3, PGK2, MARK2, SPHK1, MAPK10, DGKH, PHKA2, ADCK5, ROR2, MAPKAPK2, NTRK2, ULK1, RPS6KA1, CDK7, CHEK2, IRAK3, FGGY, MVK, NEK8, HIPK2, PRKD2, TNK1, LMTK1, CDKL3, SRPK3, IKBKB, SPHK2, MYLK, STK40, MAP4K1, LRRK1, RIPK2, HK3, PRKD1, STK3, GAK, FGFR3, ACVRL1, NLK, CKMT2, ACVR2B, PDPK1, PSTK, GSK3A, PRKAA1, PRKX, RIPK3, EIF2AK4, DCLK3, TPK1, CMPK2, MAPK9, CKB, DDR2, NEK4, PI4KA, EPHB6, CAMK2A, SRPK1, MAP4K3, CAMK1G, EEF2K, TTBK1, CSNK1D, PKM, PDK3, PIK3R4, SCYL2, PIP4K2B, HCK, MELK, PKN2, CHUK, PRKCZ, STK31, MAPK13, CSNK2A3, CDK15, IGF1R, UCK2, CDK19, PDK1, MAP2K3, MAP3K14, TTBK2, SIK1, TGFBR2, HIPK1, ACVR2A, XYLB, MAPK14, STK17A, PDGFRA, SIK3, MYLK2, ATR, MAST4, PI4K2A, STK32C, RPS6KB2, CAMKK2, CDK9, CDK16, AMHR2, UCK1, MAP4K2, PSKH1, GLYCTK, HKDC1, PTK7, AKT2, RPS6KA2, CDK4, PRKCD, TAF1, INSRR, CKM, MAK, KALRN, CSK, RET, CDK8, PDIK1L, TK1, SBK2, PRKACG, DCK, MAPK11, RIPK4, LTK, IDNK, CDK1, NAGK, CILK1, PRKCI, SRMS, NEK9, BMP2K, MAP3K11, MAP3K3, HUNK, IRAK1, GRK7, AK5, EPHA7, TLK1, NRBP1, ERBB2, PI4KB, PDXK, CHEK1, EFNA1, PAK4, CDK10, PRKCG, IPMK, BMX, ADCK1, PHKA1, EPHA8, TIE1, CHKA, MAPK1, RPS6KC1, FN3K, MATK, TAOK2, TSSK6, GK5, TYK2, STK10, IRAK2, SCYL3, PLK4, DYRK1B, MAP3K19, FGFR2, LIMK1, BUB1, KSR1, NEK1, GRK4, STK26, TNNI3K, PLK3, PRP4K, MLKL, ADCK2, PKN1, GUCY2F, FES, PAK5, ITPKC, EIF2AK2, CLK3, ALPK2, CDK2, MYO3B, KSR2, TRIB2, PCK2, NME6, FGR, GUCY2D, TEK, PIK3C2B, MAST1, PANK4, FYN, ERN1, MAP2K4, NEK2, TRIB3, BCKDK, MAP3K13, ZAP70, STK4, UHMK1, FN3KRP, HK1, GRK6, DYRK4, GALK1, PLK5, TESK1, STK38, CAMK4, PIP4K2C, CDK6, NME3, NUAK2, TNK2, NEK10, AK2, DYRK2, RIPK1, STRADB, ITPK1, EPHA10, NEK11, PIK3C2G, WEE2, SIK2, ROCK2, DGKA, TSSK2, INSR, CLK2, EPHB4, ADPGK, MAP3K6, PANK3, NEK3, PANK2, PHKG1, PHKG2, PFKFB2, CSNK1G3, CAMK2B, DGUOK, RIOK2, MARK3, PRKCE, ITK, STK11, RBKS, AK4, FGFR4, IRAK4, AK9, TAOK1, BRSK2, ULK4, TXK, EIF2AK3, STK38L, RIOK3, NPR2, TTN, STYK1, NMRK1, GRK3, ANKK1, BLK, GRK5, CAMK1, BRAF, YES1, PRKAG1
Column: mmc7.xlsx-Survival_P_value-Gene; mmc7.xlsx-Survival_Score-Gene
Caption: Increased expression of 15 Tdark kinases correlates with decreased overall survival across multiple cancers (**Table S6**)  Table S6. Kaplan-Meier Survival Analysis, Related to Figure 6B and STAR Methods

Genes (20): POMK, SCYL3, RPS6KL1, RPS6KC1, NEK10, ADCK1, GK3, PSKH1, PANK4, CSNK2A3, UCKL1, NRBP2, ALPK3, PRPS1L1, ADCK5, RSKR, NRK, PDIK1L, CSNK1A1L, ETNK2
Column: mmc7.xlsx-Tdark_Survival-Gene

Genes (623): TLK2, NEK4, CDK2, GK, XYLB, TGFBR2, RNASEL, SRPK3, NEK9, PKN2, CAMK2D, CKMT2, CERK, PRKD1, CSNK1E, BUB1B, EPHA3, AURKB, PGK1, MAP2K4, CDK9, ULK3, NRK, TAOK1, NEK7, MAP2K1, CDK11B, NPR1, CAMK2G, PRKAA1, ITK, DYRK3, LTK, RBKS, PRKCG, KDR, ROR1, DTYMK, ERN1, PRPS1L1, STK24, STK32C, CAMK1G, ARAF, MAP3K7, STK26, PIK3CG, TSSK3, PFKL, LYN, AK3, CLK1, PXK, RPS6KL1, STK36, NME3, PHKA2, STK11, NMRK1, ADCK1, ULK4, ROS1, DGKQ, SGK3, TYRO3, GRK1, STK17B, LIMK1, OXSR1, CDK4, PTK6, IRAK2, NEK2, MAP3K8, STK38L, STYK1, HIPK1, CHUK, AK8, MAP4K1, RIOK1, TYK2, TEK, MYLK, TP53RK, CSNK1G3, SMG1, EPHA6, PSKH1, CAMK4, SRPK1, BRAF, PRKD3, SCYL3, FGFR3, CMPK1, PSKH2, LATS2, PRKG2, CDKL5, HUNK, PCK2, PIK3CA, MST1R, MAP3K1, STK35, AK4, FES, CHKA, CAMKK2, CDK18, UCK2, PKDCC, CSNK2A1, PAK1, CMPK2, GUCY2D, ATM, KALRN, CDKL3, GRK6, SIK2, NEK10, JAK1, CLK4, MET, GALK1, CDKL1, VRK3, CSF1R, MAP2K5, TAOK2, EPHA1, PIP5K1B, WNK3, DSTYK, NEK1, SPHK2, NEK3, SPHK1, LMTK3, PRKDC, WEE1, PI4KA, PIP4K2C, YES1, FGFR2, ACVRL1, PDPK1, MAP4K2, NTRK1, RIPK3, EPHA5, HK1, GRK5, MAST2, CSK, AXL, PIM2, PRKAG1, TRIB2, TAB1, IDNK, PIK3C2B, MAP4K3, UCKL1, INSRR, TRIB1, STK4, MYLK4, MAPK13, PIM1, PIK3CD, RPS6KC1, SIK1, CDC42BPB, TIE1, MAP2K7, NEK8, NEK11, MAP3K10, RPS6KA2, INSR, CDK5, BRSK2, CSNK2B, PDK2, AURKC, MAP3K9, ITPK1, SCYL2, MARK3, PI4K2A, JAK3, PRKACA, ULK1, PRKRA, DAPK2, DYRK1A, PIK3C2G, SBK3, COQ8A, PRKCQ, IKBKE, GRK4, DGUOK, EPHB4, BCKDK, TSSK2, MAP3K19, ACVR1, SIK3, RSKR, HK3, HIPK2, KHK, IRAK1, PLK4, PFKM, MAP2K6, CDC7, WNK1, SBK2, TNK1, PIP4K2A, ADCK2, PRKG1, ILK, CIT, CHEK2, PIKFYVE, EPHA10, DCK, DMPK, CSNK2A3, CSNK1D, PDK1, PAK6, NRBP2, MAP2K3, MARK4, PINK1, PRKACG, MVK, STK38, CLK2, DAPK3, MELK, ACVR1B, NADK2, MAP3K2, PIK3C2A, NTRK3, TGFBR1, MAP3K5, SYK, MAPK6, GAK, AKT3, PANK1, FGFR4, ADCK5, PDGFRA, STK16, EPHB1, PTK2, EPHA2, PKN1, MAPK11, MAPKAPK3, BMPR1A, AAK1, HIPK3, PRP4K, RPS6KA4, EPHA4, MAP3K6, SLK, MOK, MAST1, PRKCD, CDC42BPA, SRC, CDKL4, PRKCZ, ETNK1, COQ8B, KSR1, PHKA1, GLYCTK, LRRK1, PKMYT1, TTN, IP6K1, FER, MAP3K14, IRAK3, MAPK3, CHEK1, FN3K, TSSK6, PIM3, EIF2AK2, ROR2, TBCK, ATR, CILK1, NMRK2, LRRK2, HCK, CSNK1A1, TEX14, STK32A, CDK3, LATS1, EEF2K, NME1-NME2, STK32B, MARK2, POMK, DDR1, HKDC1, PRKCH, PIK3R1, CSNK1G1, PAK4, CAMKK1, PKN3, IKBKG, PDIK1L, FRK, TAF1, MAPK7, ACVR1C, RPS6KA6, PIP5K1A, ETNK2, GRK3, MKNK2, ROCK1, TXK, BMPR1B, NRBP1, UHMK1, NME5, ERN2, CAMK1D, FCSK, MYLK2, PRKCE, CDK11A, DYRK1B, GCK, KSR2, MAP3K11, STK17A, MYO3A, VRK2, IGF1R, PFKP, CKB, ALPK2, ALK, FN3KRP, DGKA, ALPK3, IP6K2, PIP4K2B, AK6, FGFR1, PKM, LMTK1, AK5, CDK12, RIOK3, MAK, EGFR, TRIO, MAP4K5, NLK, PRKCI, GALK2, IRAK4, RIPK2, MAPK4, PIK3C3, AK2, MAPK14, AKT1, RPS6KB1, CDK7, RAF1, PDXK, CAMK1, SRMS, EPHB3, AKT2, ALPK1, EFNA1, TK1, MAPK15, PFKFB2, MAST4, NME4, RIPK4, PANK2, FGR, CASK, ERBB2, ITPKC, EPHB6, MAPK9, HIPK4, PANK3, EIF2AK3, NUAK2, PAK2, PRKCB, NME1, PHKG1, MAP3K12, PLK5, MAPK1, GUCY2C, TRPM6, FGGY, GK5, MUSK, PRKAA2, PSTK, ACVR2B, ITPKA, CDK16, SHPK, AK1, DGKH, PRKCA, EPHA7, CDK20, PANK4, HK2, RPS6KA3, STKLD1, GRK7, TNIK, NUAK1, SCYL1, TSSK4, MAPKAPK5, LMTK2, PI4KB, DDR2, ABL2, DCLK1, PRKX, TK2, SGK1, WNK2, STK25, PDK3, STK31, PDGFRB, LCK, PFKFB3, PIK3R4, MLKL, CDK10, BLK, SPEG, AMHR2, EPHA8, SNRK, CKMT1A, STK40, DYRK2, PLK2, MTOR, MAP3K4, NPR2, NAGK, TLK1, NME6, FASTK, MAP3K15, STRADA, CDK8, FYN, ERBB4, SBK1, DCLK3, DYRK4, MATK, MAPKAPK2, TESK2, CDK13, TTK, PCK1, GSK3A, FLT4, EIF2AK4, ABL1, PRPS1, CDK14, STK39, GUK1, STRADB, MAP2K2, MAPK12, KIT, AURKA, CAMKV, PIP5K1C, JAK2, PTK2B, MASTL, RYK, RIPK1, MAP4K4, BRSK1, PASK, GK3, NEK6, CLK3, MAST3, FLT3, CDKL2, RET, ERBB3, BTK, VRK1, IPMK, NEK5, ADPGK, TNNI3K, PHKG2, PTK7, TTBK2, RPS6KA1, AK9, PRKD2, CDC42BPG, PAN3, MAPK10, ADK, TAOK3, STK3, PAK3, PAK5, ANKK1, BUB1, TBK1, CDK19, CAMK2A, PDK4, ULK2, TSSK1B, TEC, RPS6KA5, RIOK2, BMP2K, ZAP70, MARK1, TPK1, ROCK2, CDK17, CHKB, STK10, OBSCN, PRKACB, CSNK1G2, CDK6, PLK1, PNCK, WEE2, BMX, MERTK, UCK1, PLK3, CDK15, PRPS2, ITPKB, PBK, CSNK1A1L, TTBK1, ACVR2A, PFKFB1, DAPK1, PEAK1, NADK, IP6K3, SRPK2, SGK2, TRIB3, IKBKB, MYLK3, WNK4, EPHB2, CSNK2A2, CKM, CDK1, GRK2, PKLR, NTRK2, MKNK1, BMPR2, FLT1, LIMK2, MYO3B, NIM1K, GSK3B, PIK3CB, MAP3K13, MINK1, DCLK2, CAMK2B, TESK1, STK33, MAPK8, RPS6KB2, TNK2, EIF2AK1, PRKAB1, MAP3K3
Column: mmc5.xlsx-1_Kinases_all_Pvalue_FC_DGE-Gene; mmc5.xlsx-2_Scores_DGE-Gene
Caption: p value < 0.05 in at least two cancers in the TCGA (Figure 6A; **Table S4**)  Table S4. Differential Gene Expression Analysis, Related to Figure 6A and STAR Methods

Genes (27): FGFR4, FYN, PDGFRA, RET, ERBB2, FGFR3, LCK, ITK, FLT4, MAP2K1, MET, FGFR2, CDK4, TEK, BRAF, KIT, PDGFRB, FLT3, FLT1, CDK6, EGFR, KDR, ALK, RAF1, ERBB4, CSF1R, FGFR1
Column: mmc3.xlsx-DrugCentralIndications_Kinase-Gene
Caption: Furthermore, cancer-specific MOA targets tend to score the highest in the CKI. See also **Table S2**  Table S2. MOA Target Analysis, Related to STAR Methods

Genes (631): HUNK, NME3, HCK, MAP2K2, TSSK4, SRPK3, ROR2, MAPKAPK5, MAPKAPK2, CSNK1A1, CSNK2A2, STK38L, PI4K2A, ADK, PRKCZ, ADCK1, EPHB1, FGFR2, CIT, FN3K, AK8, KSR2, AKT3, EEF2K, STRADB, AURKC, PIK3CG, TAOK2, DGUOK, PIK3CD, PIK3CA, PDK4, MAP2K7, INSRR, HIPK3, GRK6, GRK1, DTYMK, GRK7, PTK6, ULK3, TIE1, TAB1, MTOR, ERN2, ULK4, TESK1, PNCK, PRP4K, CAMK2D, PKLR, PDIK1L, SIK2, CDC42BPA, PLK3, PIP5K1C, LMTK1, CDK12, KSR1, TNK2, MAP3K20, RIOK1, MYLK, SPHK1, RBKS, CSNK1D, NMRK2, SRMS, TSSK2, GUCY2C, PRKG2, MAP3K12, STK3, BMP2K, FES, PAK3, CERK, NRBP2, PDK2, MAP3K15, STK24, MAP2K3, GRK3, MVK, SRC, ROR1, PIM2, EPHA5, ITPKC, SCYL2, IDNK, CILK1, FRK, MAP4K5, WNK4, FGFR4, RAF1, PDPK1, PRAG1, MLKL, WNK1, PAK6, ACVR2B, NLK, SRPK2, TTBK1, PANK4, CHKB, FLT4, SYK, VRK2, PTK7, MAP3K11, NME5, NIM1K, PXK, PCK1, ERBB3, CDK3, PAK2, SBK3, CDK4, NUAK1, CAMK2G, EIF2AK4, NME6, STK16, OBSCN, MYLK3, SIK3, MOS, MAST4, ACVRL1, RPS6KC1, PRKCB, TSSK6, MAPK10, RIOK3, PFKL, CASK, NEK5, CDK11A, EIF2AK3, TLK1, CDKL5, GCK, TRIO, PI4KA, XYLB, ITK, RNASEL, BMX, MAP3K14, STK32B, NADK, PHKG2, GRK4, MAPK14, GRK2, PRKD1, KHK, DYRK2, TYRO3, MYLK2, STK33, MAP3K7, MAP3K19, MAPK7, PRKACB, STRADA, PIP5K1A, LRRK1, HIPK1, TBK1, IGF1R, PSKH2, BMPR1B, CAMK1D, PSKH1, PASK, KALRN, GALK2, FASTK, MAPK13, GK, GUK1, PAK1, HASPIN, PCK2, RPS6KA3, PTK2B, PKN1, LMTK3, PRKDC, MOK, PKN2, RPS6KL1, CSNK1G1, ATR, IP6K2, GLYCTK, PDK1, TSSK3, SCYL1, PIK3C2A, CMPK1, CLK2, RPS6KA5, AK4, PFKFB2, PBK, PLK5, NEK3, MARK2, MAP3K9, EPHB3, TBCK, NTRK1, PIK3C3, EFNA1, SGK2, TRIB3, MAST2, ETNK2, GUCY2D, MAPKAPK3, MAST1, DAPK2, CDKL1, AKT1, MAP2K6, CKMT1A, TESK2, EIF2AK1, EPHA3, MAPK9, AK2, STK11, WEE1, TNNI3K, STK32A, UHMK1, ALPK3, AURKB, CLK1, RPS6KA4, EPHA6, YES1, SPEG, BMPR2, MATK, HK2, PRKAA1, LTK, MAP3K2, BRSK2, CDK9, CKM, CAMKK1, TPK1, EPHA1, PLK2, ROCK1, FLT1, MST1R, STK26, GK3, MASTL, TP53RK, RPS6KA6, CSNK2B, EPHA7, LYN, ANKK1, CDK13, MINK1, GK5, JAK2, KIT, PRKRA, DYRK1A, NME1, RPS6KA1, UCK1, IP6K1, GUCY2F, PAK4, DDR2, PIK3R1, RET, MKNK2, HIPK2, CDK14, ULK1, TTN, BRAF, PIK3CB, IRAK1, NEK9, PGK2, CDK10, PEAK1, TRIB2, SRPK1, BTK, MUSK, MAST3, SGK1, PRKCI, TAOK3, TEC, CDK18, LMTK2, PTK2, IKBKE, STK40, DYRK3, PANK3, RIOK2, MAP2K4, CDK15, WEE2, BMPR1A, STK36, COQ8A, PIP5K1B, MYO3A, MYO3B, SIK1, CAMK4, CHKA, CDKL2, AK9, FGGY, CDK19, DDR1, MAPK3, ITPKA, FCSK, MAP3K6, TTBK2, EPHB2, MAP4K4, LATS2, PANK2, WNK2, ALK, DYRK1B, IKBKG, SPHK2, PRKACG, TNK1, PKN3, PHKA2, DGKA, DAPK3, CKB, MAPK15, BRSK1, DCLK2, INSR, EPHB4, PRPS2, PDK3, DSTYK, CDC7, PAK5, AAK1, DCK, PDGFRB, IRAK2, NUAK2, PRKACA, MARK4, ARAF, GSK3B, ACVR1, ACVR1B, MARK3, ETNK1, ATM, MAP3K5, TYK2, DMPK, MELK, SHPK, UCK2, CAMK2A, IPMK, ADPGK, CDK8, MAP3K1, CSNK1E, CAMK1, UCKL1, NAGK, PLK1, PIP4K2B, ACVR1C, MAP4K1, STK4, TAF1, FLT3, HKDC1, CDKL3, STYK1, ADCK5, PIKFYVE, EGFR, MARK1, FER, PIM1, PRKX, PRKCE, PRKCG, CSNK1G2, POMK, IP6K3, PAN3, CDK2, FYN, TEX14, PKM, AURKA, AXL, NPR1, AK5, ROCK2, WNK3, NEK11, MAP3K10, TK1, ILK, GRK5, MAP3K8, PKDCC, TAOK1, PFKM, GK2, DCLK1, PDGFRA, GALK1, ALPK1, NEK10, AKT2, HK3, MAPK12, PI4KB, TLK2, CHEK2, CDK17, MAPK6, HIPK4, JAK3, TTK, TSSK1B, DYRK4, CDK20, CLK3, EPHA4, FN3KRP, TEK, SBK1, STK17A, AMHR2, NMRK1, PIP4K2A, PRKCQ, SLK, LIMK2, RIPK3, MAP3K3, CSNK2A1, CDK1, PRKD3, BLK, STK17B, RSKR, PANK1, SMG1, CHEK1, NEK4, NME1-NME2, ADCK2, MKNK1, CDK16, TGFBR1, PRKAA2, VRK3, STK25, RPS6KA2, RIPK2, LATS1, TK2, TRPM6, PIM3, CDC42BPB, EPHB6, MAK, ABL2, MAP2K5, PINK1, MAPK4, MAPK8, NRBP1, MAP3K21, NTRK3, CAMK1G, GSK3A, CLK4, TGFBR2, CAMKV, CMPK2, CSF1R, ROS1, OXSR1, LRRK2, ERBB2, PRPS1, RYK, PRPS1L1, TXK, TRIB1, MET, PKMYT1, NEK6, RIPK1, PHKA1, MAP3K4, PRKAB1, ULK2, EPHA8, ITPK1, PRKCA, NEK8, BUB1B, CHUK, PFKP, PRKCD, AK1, EPHA10, MYLK4, NPR2, CDK6, SCYL3, ALPK2, NEK2, STKLD1, SNRK, LCK, IRAK4, AK3, DGKH, FGFR1, VRK1, FGFR3, NEK1, MAP2K1, KDR, SGK3, DGKQ, STK10, CSNK1G3, COQ8B, RIPK4, CDC42BPG, NTRK2, PIK3R4, MAPK1, BCKDK, PSTK, RPS6KB1, CDK7, STK32C, NME4, CAMK2B, PHKG1, MAPK11, CDKL4, EIF2AK2, CSK, CDK5, CAMKK2, ITPKB, PIK3C2B, NADK2, DAPK1, NEK7, HK1, BUB1, MERTK, CSNK1A1L, MAP4K3, SBK2, PRKCH, AK6, FGR, PDXK, GAK, CKMT2, ERBB4, MAP4K2, PFKFB1, PRKD2, PLK4, STK31, TNIK, PIP4K2C, ZAP70, STK35, CDK11B, ACVR2A, ERN1, PRKG1, EPHA2, PIK3C2G, PGK1, DCLK3, JAK1, IRAK3, CSNK2A3, RPS6KB2, STK38, STK39, MAP3K13, LIMK1, PRKAG1, NRK, PFKFB3, ABL1, IKBKB
Column: mmc3.xlsx-Clinical_Trial-Gene; mmc3.xlsx-Full_TDL_TMOA-Gene; mmc3.xlsx-THCA-Gene; mmc3.xlsx-STAD-Gene; mmc3.xlsx-KIRC-Gene; and 41 more
Caption: Furthermore, cancer-specific MOA targets tend to score the highest in the CKI. See also **Table S2**  Table S2. MOA Target Analysis, Related to STAR Methods

Genes (629): WNK3, EPHA1, DSTYK, ITPKC, MAP3K6, EPHA10, CDK10, ULK1, DYRK4, STKLD1, CDK11B, WEE1, CKB, IGF1R, STK26, MAP2K4, DGKH, NEK4, SPHK2, EPHB6, MAPK7, SIK3, PAK2, RIPK4, TRIB3, IP6K1, PIM3, CLK4, VRK2, CDK5, CAMK2G, DAPK2, ADCK5, PRKD1, ULK4, SGK3, ABL1, STRADB, CASK, MYO3A, STK17A, TBCK, CAMKK2, RAF1, PIK3R4, CLK3, PIP4K2A, PDGFRB, PRKDC, PLK4, AKT3, ACVR2A, PRKCE, TEC, PANK2, PDPK1, MAP3K10, CDK11A, MAPK13, TTK, MAP2K5, EEF2K, NEK5, ROCK2, MAP3K12, HKDC1, IRAK2, MAP3K14, GAK, MAP3K13, RIPK2, RPS6KB1, TSSK6, PRKACA, EPHB4, SLK, EIF2AK1, PTK7, PAK3, HUNK, DMPK, STRADA, HK1, NTRK1, GUCY2C, IKBKE, PRKG2, SRC, ERBB4, NUAK2, CSNK1E, BTK, PRPS2, CSNK1D, CDK18, PI4K2A, BUB1, GRK4, TAOK1, CDC7, STK38L, SHPK, LRRK2, PFKFB2, DGKQ, WNK4, PLK5, PLK3, PDK1, PDK2, FRK, LMTK3, PIP5K1B, PHKG2, PIK3C2G, NEK3, PDXK, JAK3, TSSK1B, FGFR4, MAST1, ITPK1, NIM1K, PI4KB, NRBP2, NPR2, STK16, CDK1, AMHR2, AK4, NME6, CDK8, GK, SCYL3, ROS1, PFKFB1, IKBKB, MAP3K5, CKMT1A, NMRK1, AXL, AK3, CDC42BPG, PRKAG1, BMX, HK2, TGFBR2, CHEK2, MAPK8, MAP2K6, CKMT2, NEK11, TRIB1, ULK2, STK10, MARK3, INSRR, STK25, PIK3C2B, SGK2, PFKL, PRKG1, NEK10, SRPK1, CDK4, PANK4, MAPKAPK3, CSNK1G2, CDK20, MAPK9, UCK1, AAK1, PIK3CD, TRIB2, EGFR, CDK13, BMPR1B, AK5, PTK6, IP6K2, MAP4K5, TNIK, UCKL1, CHKA, MOK, PIM2, ITPKA, TK1, MYLK, TRIO, TK2, FYN, PIK3CB, MKNK1, CMPK1, NME3, PRKD2, PANK3, SIK1, CSNK1A1, PRKD3, MAP3K19, RPS6KA3, ACVR2B, MYLK3, MAPK11, WNK1, LIMK1, CDKL4, CERK, CSNK2A2, DYRK2, CDK19, KSR2, SBK2, GCK, EPHA6, ROR1, ACVRL1, SRMS, VRK3, NRBP1, NEK7, NEK8, MKNK2, NRK, YES1, SBK3, CMPK2, KDR, FLT3, MAP2K3, RPS6KA4, PKLR, FN3K, IP6K3, MUSK, NADK2, PRKCQ, TYK2, STK4, UCK2, MAP4K4, MAPK14, TAOK3, CAMK2A, RIOK1, DYRK3, GRK1, FLT4, PLK1, CSK, RPS6KA6, RIPK1, DCK, PAN3, GRK3, ATM, IRAK4, STK32A, TSSK4, MAPK12, ALPK1, CSNK1G1, PRPS1, PIP4K2C, JAK1, FGFR1, CAMK1, MAP4K1, CHEK1, NME1, STK39, MAPK3, NLK, HIPK3, EIF2AK2, GUCY2F, CAMK1D, PKN1, EPHB3, SPEG, ERN1, AURKC, MINK1, GRK2, ROCK1, CLK2, TNNI3K, CSNK2A3, FGFR3, CDK15, MAP3K7, TEK, RPS6KL1, EPHA3, STK11, EIF2AK3, AURKA, SYK, CHUK, MAP3K9, RSKR, FER, FLT1, DYRK1B, AURKB, NTRK3, CDK17, PRKX, TAOK2, TXK, SRPK2, DCLK2, PRPS1L1, NTRK2, BRSK1, PLK2, CIT, PASK, CAMK2D, BMPR1A, GSK3A, HIPK4, PIP5K1A, PIK3CA, KHK, MAP2K1, PAK1, NADK, PHKA2, PXK, BUB1B, SBK1, DDR1, POMK, MAP4K3, NEK2, PAK4, TYRO3, MLKL, MAP3K2, FN3KRP, CDK3, COQ8B, PIK3R1, CDK9, IKBKG, TGFBR1, ANKK1, CDK16, PEAK1, TAB1, TSSK2, OXSR1, PANK1, SGK1, IDNK, MAPKAPK5, CSNK1A1L, PRKCG, PGK2, MAPK15, ALK, TRPM6, ZAP70, EPHB1, FES, LTK, EPHB2, CDKL2, PKMYT1, ITPKB, PKN2, PBK, GRK5, GK5, AK2, STYK1, AK9, PRKAA1, MAP3K20, ACVR1C, NME5, ERBB3, ADPGK, LIMK2, STK35, PDGFRA, MAP2K2, CSNK2B, RBKS, GALK1, MAP3K4, STK17B, NAGK, TTBK2, ADK, EIF2AK4, PHKG1, FGGY, MOS, CDK7, STK3, TNK1, PRKCH, MAPK4, GLYCTK, STK40, AK6, AK8, ETNK2, NMRK2, MST1R, MAPK6, GUCY2D, PIK3CG, PIKFYVE, CDKL5, MAST4, MAK, NME4, FGR, XYLB, PDK4, CAMKK1, CDC42BPB, PRKACB, PRKAA2, PRKCB, PCK1, RPS6KA1, DAPK3, GRK6, MAP2K7, RPS6KC1, DDR2, RET, PRP4K, GRK7, STK38, WNK2, PIK3C2A, SMG1, PINK1, ERN2, MYLK2, GK3, TP53RK, EPHA2, PI4KA, HIPK1, PTK2, MVK, MAP3K3, CSF1R, CDK2, MAP3K15, CAMK2B, DAPK1, GSK3B, CDKL3, PRKCD, CDK12, DTYMK, STK31, ACVR1B, TTN, SIK2, MAP3K1, HASPIN, PDIK1L, PRKAB1, MYLK4, LMTK2, HIPK2, NEK6, TIE1, CAMK4, STK32C, HK3, RPS6KA5, ALPK2, TPK1, GUK1, PKM, PRKRA, MARK2, PRKCA, LATS2, PRKACG, EPHA7, PKN3, RIPK3, FCSK, CDK6, LYN, NUAK1, COQ8A, NPR1, PDK3, RPS6KB2, STK36, CSNK1G3, MAP3K21, AKT1, GK2, IRAK1, EFNA1, MAPK1, PSKH2, PIM1, MET, MARK1, DCLK1, CAMK1G, CDKL1, ATR, CDK14, JAK2, ROR2, TBK1, TLK1, STK32B, ETNK1, MARK4, KALRN, IRAK3, INSR, RNASEL, TLK2, PFKFB3, ARAF, PSTK, CKM, PKDCC, BMPR2, SCYL1, ACVR1, MAP3K8, LRRK1, CDC42BPA, PIK3C3, ABL2, CHKB, AKT2, PAK6, CSNK2A1, ALPK3, HCK, BCKDK, MASTL, WEE2, UHMK1, PIP5K1C, EPHA8, IPMK, LMTK1, TTBK1, PFKM, TEX14, TNK2, PIP4K2B, BRSK2, LCK, LATS1, ILK, AK1, BMP2K, NEK9, STK33, ULK3, CAMKV, MAPK10, PTK2B, MELK, DCLK3, MYO3B, RIOK2, ADCK1, STK24, PRKCI, TESK2, SRPK3, RPS6KA2, GALK2, DGKA, EPHA4, NEK1, MAP4K2, MAST3, KSR1, PCK2, PRKCZ, TAF1, PSKH1, MATK, PNCK, PAK5, BLK, PHKA1, OBSCN, DGUOK, ITK, TSSK3, TESK1, RYK, MAP3K11, SPHK1, ADCK2, RIOK3, PFKP, VRK1, MTOR, SCYL2, MAST2, CILK1, ERBB2, PGK1, KIT, MAPKAPK2, EPHA5, FASTK, CLK1, BRAF, FGFR2, MERTK, SNRK, DYRK1A
Column: mmc8.xlsx-ACC-Gene; mmc8.xlsx-SKCM-Gene
Caption: (D) 13 kinases have significant hotspot mutations in at least two cancers. See also **Table S7**  Table S7. CKI Score per Parameter, Related to Figure 3 and STAR Methods

Paper: PMC7659504
